Paper: PMC7224294 (part 1 of 2)
Source: Rummagene, which extracts columns of genes from supplementary tables. Genes are given as human symbols even where the study used another organism, and not in the table's order.

Column: 41598_2020_64794_MOESM5_ESM.xlsx-EC_case_vs_CCC_control-Gene_symbol
Caption: Supplementary Table 6
Genes (475): SYN3, CWF19L1, GPR161, PEA15, TMTC1, BCL2L14, SOX5, OPN3, CCDC146, HIF1A, ATP6V0E2, MITF, RNF19A, GPD2, SNX24, PDCD4, DENND5B, LYST, STRA6, TFF3, NRAP, ARHGAP8, AFF3, TIPARP, ARTN, ROR2, ZNF664, SLC44A4, FBXO46, FAM149A, LTBP3, EPHA4, PLCE1, GREM2, PRR5, SLC1A2, EPAS1, SMYD2, TNFRSF19, SNX10, SYNE2, FOXO1, CABLES1, PBX1, MLPH, NFIX, IFNGR1, PIK3R3, RNF175, ATP6V1A, ZDHHC2, CYP4X1, SUFU, CRLF3, MGLL, C9orf152, SLC43A3, ZBTB24, LDLRAP1, SDK1, RNF39, BAMBI, SNTG2, NCOA7, AKT2, AAK1, MB, COL4A2, BEST3, SDC2, LONRF2, PHACTR2, PGR, AMOTL2, LRRC32, MGAT5, REC8, SEMA7A, TMCC3, SH3RF1, LRRC42, ZBTB42, USP6NL, ANKDD1A, TENM4, LRRC2, THEMIS2, NSUN7, ATOH8, HAS2, PAK1, NHERF1, TTC9, ATP8B1, HECW2, ADRB1, FOLR3, PHLDB1, TACC1, GNAO1, LBP, PTPRM, TPCN1, ABR, CDH1, CMIP, AVPI1, SLPI, MMD, MICAL3, SLCO2A1, PPM1H, ADAM18, WARS1, FAM81A, GGT6, CYRIB, FERMT1, SNX2, KRT23, ADCY1, C4BPB, IL4R, SLC16A13, ANO1, KCNG3, MAPK8IP3, PPP1R1B, CRTAC1, MTF1, PDZD2, LRIG3, TPD52, SORBS2, KCNN3, VANGL2, ITCH, ATF7IP2, PPP1R13B, SORBS1, GLRX, SLC29A1, ANXA4, TNFSF15, DKK4, CLEC4E, RAD54L2, ZNF219, PCED1B, BCL6, ELN, WWTR1, ATG5, SEL1L3, WNK1, GNE, TRAF5, SYT7, PFKFB2, C15orf62, KCNIP3, SLC22A23, THSD4, PEBP4, ETV6, SMURF1, SLC7A2, FAM221A, RBM24, RASGRF1, FANCF, GLDN, MEIS1, DEPDC1B, F2, LPAR3, HIP1, SPTLC2, ZCWPW1, EIF4E3, FGFRL1, PYGL, OSGIN2, TBX15, CAMKK1, ELAPOR1, CDH20, TGFBR2, MAP3K8, PDE6B, NFIA, IQCK, NOL4L, MTCL2, ATP6V1B2, SRGAP1, USP25, ZNF703, SLC8A1, SLC7A9, THRA, BACE2, ADAMTS15, CAPN8, SLIT3, NKD1, ITGB3, WFDC2, GLIS3, LRP8, SMAP2, RBM20, EMX2, PLA2G2C, CHN1, XYLT1, TCF7, FUT4, DMTN, FADS2, RYR1, IL20RB, RBMS2, ACSL5, HABP4, RHOF, FAM20A, ITPKB, ZKSCAN1, PAQR8, TGOLN2, SLC8A3, EML4, ESR1, ETV5, KCNJ12, NBN, MAML3, MAPRE3, SPOCK1, SLC5A1, EMP2, ABLIM1, LRIG1, DIS3L, SYNJ1, HAVCR1, RASSF10, CLMN, AP1S3, CREB3L4, CGNL1, APBB1IP, NET1, GPRIN3, TSC22D1, PLB1, SYK, CDX2, CDR2L, WWP2, SLC4A8, INPP5J, MUC6, PLA2G4A, ARSJ, CDKAL1, CALML4, KCNH2, PFKP, WWC2, RGL1, COA6, TRIP6, ZDHHC7, KIAA0040, MRAS, ACTN4, ZNF3, ELK4, WFS1, ZC3HAV1, CDC42EP1, SESTD1, ARHGAP26, SELENBP1, LAMB4, ATPAF1, SALL2, ATP11A, FNBP1, FOXP4, PTPRO, PCDH7, RAB2A, TCF3, FXYD2, ACVR1B, CDYL2, MUC22, MACROD2, EHF, RUNX3, SFTA2, ALDH3A2, GALNT11, LRRC4, SMPD3, CSF3R, PLXNA4, EPSTI1, DPPA2, SLC45A4, PLAT, SPDEF, AXIN2, GNA13, RAB11FIP2, ROCK2, PTPRG, CADPS, NDRG1, RUNX2, PLEKHB1, ITGA5, SEMA6A, CEP41, ARHGEF3, CLDN12, PIWIL4, IL20RA, AKR1B15, TMEM150C, CHRM3, MTURN, VWA2, PYCARD, TRABD2B, RAB25, PPP1R3B, TMEM245, AP2A2, VMP1, SH3BP4, VANGL1, TACR3, AIFM2, AQP5, ZBTB16, DUSP23, GREB1, ALDH3A1, SCARB2, MFHAS1, CYP4F12, LETM2, AUTS2, IPO9, PRTG, CCDC60, HDAC9, SEMA3F, ROR1, GFRA1, PTH1R, ARHGEF2, CTSH, EEPD1, ATG13, FAIM2, TSHZ2, GABARAPL1, ACSBG1, UBE2Z, FRYL, FBXO8, C1D, DHRS3, ACOX2, PHACTR4, HM13, ENPP3, CACNA1E, GALNT12, PKNOX1, ADAM15, USP54, SYTL3, SIAH3, METAP1D, SYBU, EXPH5, DRAM1, TRAF3IP2, SEMA3A, FAM53B, RBPMS, PRKAG2, TRERF1, IL17RD, COL4A1, PDE3A, C1GALT1, KIFC3, CDK2AP1, MEX3A, WNT7A, PGM2L1, GARRE1, CREB3L2, CHST10, FZD10, COLGALT2, FSTL4, LDLRAD4, RHEB, PLA2G3, VOPP1, HOMER2, CYP4B1, PLXNA2, TLE1, SAMD13, HHLA2, KSR1, SULT1A1, B3GNT9, RAI14, KCNH8, EDN3, AGMAT, CERK, EVA1A, ENTPD5, CYS1, OSBPL7, CA14, KCTD14, PODXL, FNDC3B, MAP2, DNMT3B, CXADR, GAD1, BICC1, TDRD9, NYNRIN, MOGAT1, FKBP5, TANC1, EPB41L1, ZNF35, MLLT10, LINGO1, SLC16A12, MALT1, SNX29, MADD, SH3RF2, CLMB, UNC5B, EFR3A, NOTUM, TP53I3, CRY1, MAPT, SLC15A2, SH3RF3, KCNN4, ARID5B, SLC16A5, DAPK2, MPPED2, PLEKHS1, ABHD2

Column: 41598_2020_64794_MOESM5_ESM.xlsx-EC_case_vs_MC_control-Gene_symbol
Caption: Supplementary Table 6
Genes (81): FOXA3, PRTG, SALL2, BTNL8, SPOCK1, CDH2, NHSL1, CYP11A1, MYO18A, IL17RD, ZDHHC7, CCL24, TBXAS1, ANKDD1B, HHLA2, ARHGEF3, ABCG2, MOCS1, STAR, KMO, ZNRF3, VILL, PLEKHA6, CTIF, MCU, EMX2, CAPN5, PLEKHA7, RCN2, ZFPM1, MAP2, FER1L6, CADM1, EFHD2, CDHR2, SLC39A14, ADAP1, IL32, CAPN2, NBL1, SDCBP2, TNFSF8, CES2, SH3RF1, MAP3K14, MST1R, XKR4, TENM3, GATA4, ARL14, NAT8, CSRP2, UNC5C, RIMS2, LGR6, DDC, LMO7, KIF26B, SCTR, ADIRF, CMIP, IQGAP2, GNA11, EYA4, TFF3, GLRX, MALT1, GRIK3, ANXA11, SLC45A3, SUCNR1, C1QTNF1, IL23R, TNFRSF19, FGFR4, TMEM97, VSIG2, RBP2, RNF144A, BMP7, EPB41L1

Column: 41598_2020_64794_MOESM5_ESM.xlsx-HGSC_case_vs_CCC_control-Gene_symbol
Caption: Supplementary Table 6
Genes (1404): MGMT, DCAF15, DUSP2, POP7, ZNF679, CDH23, CCDC141, CYP4B1, MUC6, EVA1C, BRME1, C15orf62, KIZ, VANGL2, IGFBP2, ERI3, SLC44A4, UMODL1, ETV4, DOCK8, KCNH8, CUX1, NES, GREB1, ANKRD33B, PTPRO, C14orf93, COMMD6, PGM1, SPAG1, VANGL1, BACH1, AUTS2, NYNRIN, ITPR2, CYRIB, RPL30, ANKRD65, DDX11, NECAB3, ITM2C, DNAH10, DNMBP, IDO2, EFR3A, HRG, MAP3K8, GPR19, GNRH2, CTSC, KRT23, CLN8, S100A1, FMO2, DENND3, CKB, FER1L6, CPVL, AQP6, NLRP11, ADAMTS9, TNFRSF19, FN1, CLIP1, MGLL, CABLES1, PTN, APBB1IP, PTPRK, ITPK1, SCG5, FSTL4, ABHD3, DSTN, SULT1A2, MTBP, COL4A1, ZCWPW1, CYP4F12, PCBP4, RUNX3, TCEA2, FAM53B, CWF19L1, ADCY3, CLVS1, C2, SPSB4, S100A2, FLNB, GPX3, DHRS7, VSTM2L, SALL2, STAT5B, FBN3, ALDH3A2, UBE2L6, PYCARD, IFI27, ELAPOR1, ESR1, AMACR, ITPRIP, RBKS, GDA, PON1, SMAD3, MMACHC, BARD1, MTHFD1L, ATP11A, TPRG1, WNT10A, FAM149A, CARD9, PKD1L1, DAB1, SEMA3F, ITPKB, CFB, RAB8A, KIF7, RPL39L, PPP1R16A, ACO1, ST3GAL2, NMNAT3, YPEL2, CHRNA6, MBOAT1, TRIM46, TIMM8B, GRIK4, RNF19A, SLC16A3, PTPRG, NOS1AP, BMP6, SP4, SCARA3, TOX, LAMP3, TRPV6, AK5, ATP1B1, ACOT12, FMNL3, INSR, GPSM2, CCDC3, FRYL, DIP2B, GUCY2C, APOLD1, FCHO1, CDC14A, PUF60, TMEM171, KCTD6, PLAT, TMEM120A, ATP6V1B1, RREB1, KIF26B, FBXO21, MTUS1, ITGA5, GAL3ST2, NCAPG2, FAM107B, COL13A1, ALDH1A2, ZNF814, SLC9C2, NHSL1, GEM, HECW1, LRRC17, ISYNA1, PLEKHO2, UTP23, SESTD1, TLE1, SMAD6, AKAP7, STRA6, NRAP, RAI14, C12orf75, LPCAT3, CRTC1, ERLIN1, PEDS1, SCGB1D1, COL11A2, CHP1, GATA5, SERINC4, APOA1, SPTBN2, ERF, ELK4, LDLRAD4, ACSL5, HAVCR1, KHDRBS3, CMIP, FADS2, KLB, TEX22, FAM151B, CIITA, TNS1, ACSS1, CNTN2, FERMT2, ZBTB16, TRIM15, PER3, CDK5, CEP164, KRT18, KCNIP3, NT5DC2, FZD7, SPDYC, DENND5B, NR1H4, GXYLT2, NIPAL3, ACKR2, XDH, B4GALT1, KCNN3, LNPEP, CDK2AP1, LRCH4, HLA-DOB, ZDHHC14, PDGFA, CSRP1, FAM110B, RIMS4, PHOX2A, ENTPD4, HAS2, PODXL, TFAP2A, PTH2R, AFTPH, AIFM2, MORC1, PLEKHB1, KALRN, TMC3, ANKH, SIAH3, SGK2, TCP11, SSBP3, NXN, CA13, SLC24A3, OLFML2A, CCNB1IP1, SUSD2, NEK6, BEND3, GSN, TCF23, TOP1MT, TPST1, ACTR1B, STIM1, DMBT1, BCL2L14, SSUH2, PAPOLA, ABAT, TMEM108, B4GALT2, SPOCK2, MSI1, S100A16, PRKAB1, CRTAC1, CCDC8, SLC12A9, ZNF35, SORBS1, TPD52L1, SYT2, GAB2, ANKRD16, EPHA4, IDH3B, UBR4, PRSS33, MAZ, ANXA4, ADAM9, HIP1, GPT, APBB2, MPPED2, NEURL1B, GOT1, FOXL1, BIVM, ZNF334, FAM178B, RNF175, SPIRE1, EPAS1, HOOK1, ABCG1, CLEC4E, CHDH, PLA1A, KRT14, RAPGEF5, CCDC6, TRAF2, USH1C, TMC1, ASB6, FGD2, GNAO1, EHF, RBMXL1, F13A1, TRIM71, GDPD5, CLIC5, CPNE8, LRIG3, TFAP2C, PCNA, KHDC1, EEF2K, CTNNBIP1, TRAF3IP2, METTL9, INPP5E, LAMA4, GABARAPL1, IL1RAP, CYP2C18, FBXW9, ZFP41, FBXL14, NMBR, ABCC1, ZNF835, RNF212, PHF19, EIF4E3, ATPAF1, MXD4, GAL3ST1, PIF1, LZTS2, DMBX1, ABLIM3, PTPN14, RNF44, CLDN9, ZNF512, RERG, UNC5B, ABLIM2, TRIO, SYT11, DOCK5, ALX1, REEP5, GAL3ST3, ATP6V0E2, CDH12, ADORA1, RDH10, REEP1, TEAD3, ABCB9, SSH2, CRIP2, AGPAT1, CLDN14, STK3, CACNA2D4, UACA, FOXA2, HLA-DOA, COLGALT2, RXRG, FES, HS3ST3B1, FGFR4, S100A4, FXYD2, RRM2B, COL4A2, TCF3, NFIL3, NCAM1, ARGLU1, ZNF219, CDK6, KCNT1, NPFFR1, CDK4, SLC1A3, NTRK3, RAB27A, ZBED2, SLC26A9, MEIS1, ANKRD44, RFC3, EYA2, SPDEF, POLR2I, APH1A, FAM24B, HK1, ARL8B, CA3, EFS, CHST9, C9orf152, E2F1, LOXL4, PDE7B, DNMT3B, CD82, GAB1, LGR6, PPARGC1B, PRDX5, TF, CIMIP1, IL11RA, CDH1, FAH, PRKCI, GDPD3, C16orf89, LTBP3, SEMA3A, KCNQ5, SELENBP1, UFSP1, FAM135B, MLIP, ACOT2, CDK14, AP2A2, RIC3, GPR161, RASGEF1B, ANO3, CA12, DBNDD2, LBP, KIAA1549, ZSCAN12, NDRG1, BHLHE41, CRLF1, SUFU, TYRO3, TMTC2, KRT4, LONRF2, KNG1, ARHGAP31, MOGAT1, GJB6, LRRC28, WNK1, TNFSF15, FLVCR2, PTPRM, HMGCR, ZBTB7B, MAP1B, CDSN, SUSD3, ARHGEF19, IMPG2, DNAJC15, CCDC146, ELN, SCIN, ZMIZ1, SLC13A5, SLC23A1, KLK11, FGFRL1, FNBP1, ARID5B, RALGPS1, LRRC4, SERPINA4, GPSM3, BAIAP2L2, ARHGEF39, EBF1, ZNF423, CRYL1, SDK2, SLC1A2, HMGA1, DOK7, ADCK2, CIMIP2B, RAD23A, RCN2, TMPRSS4, BCL11A, PDYN, ACSL1, DDAH2, CDC42BPB, SEPHS1, ARHGEF17, CACNA1A, ANKDD1A, ACVR1B, TGM1, THEM6, CCDC15, MYL9, TPPP3, RANBP1, ST6GAL1, B4GALNT3, NAB1, DAAM2, NR2F2, DSE, ST6GALNAC5, AADAC, CPE, RNF144B, MGST3, MRAP2, CDC42EP4, VOPP1, GABRB2, TRIM2, DNAAF9, FOXN4, IFI44, PSORS1C1, CACNB1, PPM1E, GNE, ETV6, ALKBH3, PROKR2, ZNF556, CA4, TIAM2, NEGR1, SAMD13, RASGRP1, TMEM212, AQP5, HLA-DRA, TRABD2B, SCNN1D, ARL4C, ANK3, ABCC4, MYBPC2, SLC45A4, SLC7A2, KCNH2, RNF32, ZNF333, HYAL1, DTX4, NCOA2, CADM3, CEP131, ATP6V1A, PACSIN2, NPAS3, NQO1, URB2, SLC4A8, CACHD1, IGF2, ACBD7, NRBP2, FRMD8, CD1C, PBX2, CDCP1, RPL22L1, AAK1, ECE1, BBOX1, BCL7A, FRMD5, CSNK2A1, NHP2, PPP2R2B, OLFML3, SFTA2, GBP6, SORT1, NHERF1, HM13, ALX4, EHHADH, FGD6, ZFTRAF1, PHYHD1, CPLX2, SLC15A3, RAB11FIP1, SACS, CLMN, MGAT4A, ROR2, RUFY4, OSGIN2, TMPRSS3, WT1, MAPK8IP3, TNXB, PSRC1, KCNG3, PTCHD3, MTMR12, LRRC31, CCDC81, CDON, SH3BP4, LCK, TRIP6, ANXA11, STAG3, KCNMB2, MITF, DRC11, NLK, STX18, LPCAT1, MAT1A, SRGAP1, AGAP3, ALKBH2, NPC1, PRKAG2, RDH5, AKR1B1, ZNRF3, HIF1A, CLMB, FBLN1, PRSS1, KCNV1, SLC47A2, LMCD1, HMGA2, TREM2, ALPL, ANGPT1, ADAM8, LRRC32, A4GALT, CEP170, PAPPA2, THY1, EPB41L1, FER1L5, PIPOX, EHMT2, TMTC1, SCN2B, SH2D4B, CNKSR3, LINGO1, MBP, FOXO1, CAPZA2, EPHB1, SNX29, PIWIL4, CAMKK1, ZBTB7C, ADRA2C, KCNB1, CNTRL, MYO1E, LZTS3, PIK3R3, CEP41, EVPLL, ZNRF2, TMTC4, FAM181A, DNAL1, STARD13, WWC2, ALOX5AP, NFIX, LIPG, DAPK1, N4BP2L1, AHDC1, NTPCR, SLC39A11, NOCT, AXIN2, KCND3, DLGAP1, WWP2, IRS2, OLFM1, SNX31, DAPL1, HOMER2, PLXNA2, TECPR1, GNA13, GFRA2, PCDHB5, HNF4A, PLAC8, FYN, SLC15A2, TCF7L1, DAPK2, MYBBP1A, ATP2A2, AXL, ETHE1, SLC27A4, ANKS1B, CRB2, GJC2, IMPA2, ME3, HTR3A, MEIS2, CDH24, EMP2, ERI1, WWTR1, SULT1A1, ROR1, MTCL2, PDZK1, FMN1, CAPN8, KIF18A, COCH, SERTAD4, BACE1, EYA3, PDE6B, EVC2, GNS, PIGM, UQCRH, MET, FILIP1, OXCT1, DISC1, CERS3, SLC4A4, LPIN1, CPNE4, NSUN7, PCSK5, CRYBG3, FBXL20, SOX11, LDB1, BUB1B, DMKN, ITGA7, EXTL3, INCENP, LEF1, STAT4, NET1, LRRK1, KLF13, PTP4A3, WFDC2, CCDC85C, CDC42EP1, URI1, MFHAS1, RHOB, SPEG, HEATR4, PALD1, LPIN2, RASSF9, SLC6A12, CRLF3, FGD5, ZNF117, EPB41L4B, MTCH1, PGAP4, EPS8, ZBTB26, ATP6V1B2, DGKG, PIGR, STOML1, LRP8, GJA4, FMOD, CYP4X1, RBM20, SYNDIG1, CTNS, MYO3A, TDRD9, NFATC4, SLPI, GLIPR2, CORO1A, ASPH, KRTCAP3, NT5DC3, FASTK, SLC18A2, RBM24, MYLK2, CSGALNACT1, CACNA1E, ARHGAP24, SLC67A1, FAM107A, ASPNAT, PLA2G3, HLA-F, PHACTR2, EMX2, SLC5A1, AKAP6, UPK1A, ZNF879, RPS8, C1orf226, CDA, PTH1R, TRIM58, MTA3, SLC6A9, TACR1, ZNF496, SCN1A, CDH22, TIMD4, MAP3K5, MFAP2, ITPR1, IGF2R, MIOX, PDZD2, NDUFC2, MTMR7, DPPA2, SIM1, HSF2BP, PLEKHS1, LMNTD1, PSD2, ZFP3, TRAF1, FRK, NCAPD2, MAG, UNC5C, ELP3, RBMS2, SV2C, ATP6V0A1, MAP2K6, CENPH, PSTPIP2, RHEB, H1-1, ETS2, PXK, NOL4L, TRIM10, MLPH, SLCO3A1, SALL4, PDLIM4, APP, TBX15, TRERF1, NRP1, BTBD3, KLHDC3, MAPK8IP1, ZBTB20, PRDM11, DISP1, WDR77, SLC8A1, DYSF, SAMD10, TPK1, GARRE1, COL22A1, ZNF827, ZBTB24, CDKN2AIP, ZNF703, SYBU, VILL, DCLRE1C, NCOA7, HNMT, DRAM1, LATS2, DNAJB5, THRSP, MTF1, GATA6, NPY2R, RBM47, TPCN1, KLRG2, BEST4, SCRN1, CARHSP1, AKR1B15, BACH2, LAMC1, RASSF2, TOR4A, STK32B, ARHGAP8, RNASEH2A, CIMIP6, REC8, SNTG2, CCNA1, ADCY8, PLCE1, ZNF710, FAM3B, RANBP17, TOX2, CYTIP, FXYD6, ABCC3, TP53INP1, BTNL9, RASSF6, NFATC2, RAB11FIP2, FXYD5, RALGAPA2, E2F2, LFNG, GNB1L, CSF1, HIP1R, SYNGAP1, MAP3K9, POLR1E, USP28, ITLN1, ANXA9, GALNT11, ZNF282, ZNF43, SLC29A1, SASH1, JADE1, ZC3H7A, KLF6, GLRX, ZNF503, ALDH2, SLC6A6, VAV2, CHN1, DDX39A, NPEPPS, CASQ1, DES, ITPRIPL2, TGM3, BNIP3L, EFEMP2, CACNA1B, PCCA, MAPK14, LEFTY1, DUSP23, KIF3C, THRA, CDH2, TENM4, SBSPON, ADAMTS3, AFAP1L2, HCAR1, RPS6KA1, PPP3CC, GGT6, PDE11A, DLX6, KLHL26, LAMB1, FAIM2, VAV3, CYS1, GPD2, CCDC60, ANPEP, LPIN3, OSBPL7, SCARA5, LRP6, AFF1, ENHO, C6orf136, ZP3, BICC1, SPMIP5, RAD54L2, STON1-GTF2A1L, MYO6, SNCG, GABBR2, CCDC24, HACL2, TGIF2, CXADR, MEAF6, KLHL14, CA14, EIF4ENIF1, ATP8A1, GPR160, RHOU, SETBP1, TECR, RSPO1, JMJD4, VMP1, SCN5A, PHGDH, BLOC1S1, KIF5C, UBAC1, SULF1, SEMA6A, PPP1R1B, UQCRFS1, UVRAG, SPAG9, PKIA, KLK5, EPHA1, KCNH3, BCL6, ATOH8, KLF15, RHOBTB3, BOC, THSD4, CAP2, GLDN, VWCE, MEX3A, PTRHD1, ZNF692, OPCML, HLA-DQB1, CHST11, SCHIP1, UGT1A6, SLC38A11, ELOVL6, HECW2, ZIC4, MSRB1, PNKD, MEOX1, NDUFB9, EBF4, HDAC9, TUB, GPR20, FAM117B, MAML3, ARSB, CDR2L, RARG, TGOLN2, FUT4, CREB3L2, ADAMTS17, TMX4, NFIA, FGL1, LRIG1, FNDC3B, RAD51AP1, MB, GDF9, NPR2, CLPB, OARD1, VNN1, EPYC, SGPP2, ZNF454, IFTAP, XXYLT1, CNTFR, MAB21L3, HPDL, ZC3HAV1, CA9, PGLYRP4, HLA-G, PBX1, MYO7B, MSX1, MRPL14, FTCD, ATP2B4, ZNF239, ELP5, RBFOX1, PROSER2, POPDC1, DHRS3, NXT1, ARHGEF2, KIF16B, ACOX2, NXNL2, OSBPL10, PPP1R16B, SOX5, NCALD, GPRIN3, DOCK4, AKAP8L, FZD4, PNOC, C1orf198, HDAC7, BIRC5, RBM38, CDC42SE2, USP5, TMEM245, LGMN, MCM7, FNIP2, FLNC, ALDH3A1, LIX1, DLC1, FARP1, LGI4, OLR1, TARBP2, FANCF, ZIK1, IL4R, BNIPL, TMEM8B, GNL1, RGS22, ZNF462, TAP2, PCSK9, SLC3A1, APLP2, XRCC3, TGIF1, TPM4, CNTN5, PROCA1, ADAM18, ACP6, MECOM, AKT1, MIA2, VPS16, KSR1, SLC43A3, DUSP22, NEO1, PROM1, DLX5, COA6, AP5B1, STON2, CIPC, ECE2, GLB1L2, CUTA, C6orf132, ESRRB, PEA15, TMCC2, SLC22A23, RARA, CBX2, SNRPE, CDKAL1, LSM1, SYNE2, TGFBR2, ATG5, THEMIS2, TNFRSF8, VWA2, SHANK2, PCDH7, TSC22D4, KCTD14, SYTL3, RNF39, IL1R2, TDRD1, NUMA1, PHLDB1, ADAM12, MPP7, SGPP1, NRG3, CSMD2, CD58, THBS3, CELF4, FBXO8, MXD1, TMEM37, TMCC3, MMRN2, ZYX, TMPRSS7, NREP, IL31RA, ST8SIA6, TTC39C, SFMBT2, SOX12, COL9A1, ARFGAP3, CPM, XPR1, SLC25A37, POU2F3, F2, FAM221A, RIMKLB, PRSS21, IQSEC3, LOXL3, DCPS, ADA, PARVG, TPH2, PDGFD, UBASH3B, PAK1, GLIS3, CCDC136, ATP1B2, MACROD2, SGCG, SH3RF1, SYNJ1, SYCE2, LITAF, LRP4, TNFAIP8, ANO1, LGALS9, SLC51A, CRYBB3, SNX24, GRID2, GJA8, SLC27A1, SGIP1, AGFG2, GAS2, RASSF10, PXYLP1, KCNA4, PTGER2, AMBP, CCDC34, FGD4, CRABP2, SCCPDH, TTC7A, PHLPP1, TTYH1, WNT7A, TNNT3, ENTPD5, KRT8, METAP1D, ADCY9, SLIT3, CCDC89, MRPL4, SLC35F4, FAM20A, NRSN2, FOXO6, CABP7, MAMDC2, ADGRL3, SMIM22, HSPA2, RBPMS, PRR5-ARHGAP8, ENTPD7, FZD2, TP63, PLEKHO1, BTD, DCLK2, DEPDC1B, SNX10, PDE8A, ICAM4, NSUN6, ATXN2, TCF7L2, FUT8, MPRIP, TP53I3, HPSE2, SIDT2, SGK1, DOK5, WHAMM, ARHGAP26, MUC4, YBX2, ARL15, FOSL2, PLSCR4, NCOA3, FAM111B, GLI3, PGM2L1, HLF, FOXP4, RHCG, PLEKHA4, STON1, TPD52, S100A14, GPR156, TRIM31, COL14A1, TSHZ2, SMURF1, DCDC2, RBP1, PYGL, LPAR3, HIF3A, PITPNM2, ZDHHC7, NEURL1, HINFP, PPP1R3B, ZNF862, DMTN, SLAIN1, DUSP1, ZBTB42, PINLYP, UTS2B, GALNT14, SORL1, MAPK4, DDR1, CPS1, CALN1, STK38L, KIFC3

Column: 41598_2020_64794_MOESM5_ESM.xlsx-HGSC_case_vs_EC_control-Gene_symbol
Caption: Supplementary Table 6
Genes (296): KLB, FZD4, CD36, ARHGEF3, FAM81A, C2, TMEM150C, ZNRF3, PDE8B, TSKU, ADIRF, APCDD1, VWCE, PLCB4, C4BPB, KCNQ1, PDZD8, PCCA, ZIK1, HHLA2, WT1, WNT10A, PIP5K1B, LRRC2, GPR132, MEIS1, STX12, TEAD1, PRKCE, MYO1E, ADRA1B, PUF60, HEXB, HOXA9, RBFOX1, UQCRFS1, DLX5, GAB2, EME1, PTPRE, FBL, BAMBI, PPP1R3B, PRPF6, RHOBTB3, ARHGAP42, SNED1, ZNF835, PPARGC1B, ZNF503, S100A1, CACNA1B, DOK5, ERN1, MYH10, FREM2, CDH12, MAP2K6, DOK7, FNIP2, SLC25A13, POU2F3, CRB2, SNCG, RRAGD, OPTN, SWAP70, STXBP5, GREB1L, ZNF572, SUSD3, NOL4L, RUNX1, LRRC31, TNK2, IRF4, ICAM4, UPK1B, PHLPP1, APOA1, DLX6, CTLA4, DNAJC15, CTCFL, RYR1, MUC13, GPR19, IQSEC3, SLC1A1, RASGRF1, FGF19, LMO2, CFB, SLC7A9, BNC1, ITGA6, ARL4C, FUT6, EPHB2, SCYL3, PIK3R3, SOX11, MTBP, FUT8, IRS1, BACE1, MBP, MGAT5, RNF125, RIC3, CHP1, ADAM23, TGIF1, EDN2, PFKFB2, SESTD1, TTYH1, DNMBP, TSPYL5, TRIM71, AARD, BAG3, SLC22A23, ARHGEF38, ZFTRAF1, ATP1B1, ARSJ, RCN1, PTGER2, ABCC3, RRM2, RBM38, BCAM, LRRC55, RNF145, TIAM1, RAB30, SACK1E, INPP1, DHRS7, MYO10, ZNF311, TPRG1, GLTP, COL6A6, DDAH1, CCPG1, SLC45A4, LPCAT3, CARD9, ECM1, DYNC1I1, SDK1, PNOC, KDM7A, HSF2BP, PRR15, GLDC, SSUH2, CLDN16, SPTBN1, SYT1, ALDH2, CLDN12, PAQR8, PFKFB3, MYC, ATP10A, TECTA, CSMD2, PTP4A3, B3GALNT2, ZNF334, DES, IL1R2, STK39, SMIM14, KIF26B, GPRC5B, AKT2, PPP2R2B, PARD6B, ASS1, GIPC2, ATP6V0A1, URI1, AMACR, IL20RA, RAB11FIP1, TGM1, GOLM1, ARFGEF3, POP4, MRC2, UBE2L6, KCNJ15, IL17RD, TAP2, METTL9, AFF3, HPS4, SIGLEC15, IL1RAP, AIF1L, NEURL1, CRYBB3, ALDH3A2, MRPS6, BEND3, TMCC2, ENC1, RUNX2, ZFAT, LTF, HLA-G, TBL1XR1, H1-1, ANKRD29, PELO, MEGF11, TPM4, CD44, HDC, KREMEN1, SPOCK2, NRG3, MAG, SLC3A1, PEBP4, TMC5, MYO6, CPD, GNB1L, ATAD2, UVRAG, EPS8, RSPO4, AUTS2, TRAF3IP2, C3orf52, PLEKHF1, S100A13, MTCL2, STON2, HSPA2, TWF1, CMTM1, ANKRD27, ANKRD33B, NPFFR1, RASSF3, TSPAN1, PDCD5, CNTNAP5, DNAH17, AJUBA, MTUS1, PLSCR2, ZMYND10, MFAP5, LRRC28, FKBP5, TMPRSS2, CCNE1, GSDMC, TMEM37, SYTL3, PKHD1, RASSF9, SLC1A2, TIGIT, PIPOX, ABHD2, CGNL1, UBE2E2, KIF13B, PRKCI, PLEKHA2, TFDP2, MEST, KCNB2, NDNF, HABP2, MBOAT1, PLB1, YEATS2, PPM1H, PRKAB1, EOGT, ZFP42, DRC11, CDH6, C19orf12, EFNB2, ACSL3, ARFGAP3
